Paper: PMC11185800
Source: Rummagene, which extracts columns of genes from supplementary tables. Genes are given as human symbols even where the study used another organism, and not in the table's order.

Column: NIHPP2024.06.08.598009v1-supplement-1.pdf-7-POLR3C
Genes (5): POLR3C, POLR3D, POLR3GL, POLR3G, POLR3E

Column: NIHPP2024.06.08.598009v1-supplement-1.pdf-8-POLR3GL
Genes (6): SNAPC5, SNAPC1, POLR3GL, SNAPC4, SNAPC2, TBP
